Paper: PMC11150232
Gene lists read by software from the paper's tables and supplementary files (Rummagene). Names were converted to human gene symbols, whatever the organism studied; row order is not kept.

Column: 12672_2024_1006_MOESM2_ESM.xlsx-Supplementary_Table_3-Genes_involved_in_zinc_homeostasis
Genes (49): SLC1A1, SLC39A8, PRKN, SLC30A3, MT1G, ATP7B, SLC30A7, TRPM2, SLC39A10, LCK, SLC39A1, SLC30A8, MT1F, SLC30A2, SLC39A4, TMEM163, SLC30A9, SLC39A2, SLC30A4, ATP13A2, MT1A, TMC8, SLC30A1, AP3D1, SLC39A6, MTF1, SLC39A5, S100A9, MT1H, S100A8, SLC30A5, SLC30A6, SLC39A7, MT1E, SLC30A10, SLC39A12, SLC39A14, MT1M, MT1B, MT4, MT3, SLC39A9, AP3B1, MT2A, SLC39A13, MT1HL1, SLC39A3, SLC39A11, MT1X

Column: 12672_2024_1006_MOESM2_ESM.xlsx-Supplementary_Table_4-Prognosis-associated_zinc_homeostasis_genes
Genes (12): SLC39A3, SLC39A13, MT1E, MT1H, TMC8, MT2A, MT1G, MT1A, MT1M, MT1F, PRKN, AP3B1

Column: 12672_2024_1006_MOESM2_ESM.xlsx-Supplementary_Table_5-All_genes_in_the_green_module
Genes (147): PRR11, HMGB2, HYLS1, RUVBL1, CENPF, CENPE, EXO1, DLGAP5, CEP55, CENPU, CKS2, PBK, EFNA2, STMN1, ZNF367, NDC80, ZWINT, POC1A, ORC1, ASF1B, CDKN2C, FAM111B, AURKB, KIF20A, UBE2T, DEPDC1, CBX2, BIRC5, DDX39A, GPRIN1, PIMREG, TPX2, WDHD1, NCAPG2, GTSE1, PCLAF, GINS2, ASPM, RAD51AP1, UHRF1, RFC4, CDK1, CSPG5, E2F2, BUB1B, TROAP, AURKA, TACC3, CCNA2, CENPH, E2F1, IQGAP3, FEN1, SGO2, TCF19, TK1, PLK1, FOXM1, KIF2C, SAPCD2, CENPM, CENPW, RIPPLY3, HMMR, APOBEC3B, JPT1, PKMYT1, ARHGAP11A, DEPDC1B, ANLN, HJURP, CDC25C, MELK, HMGB3, DSCC1, CDC45, BUB1, CDC20, RMI2, TRIP13, THEM6, TYMS, MT1A, DNMT3B, SKA1, KIF15, MYBL2, NCAPH, PTTG1, SPAG5, CCNB1, PSRC1, TOP2A, CDCA3, ORC6, NMU, DTL, WDR76, CDKN3, KIF23, BBC3, CDC25A, SPC25, PLK4, KIF4A, CDKN2D, CHAF1B, TTK, TFAP4, H2AX, NUF2, TEDC2, KPNA2, CDCA8, LMNB1, KIF18B, NEK2, CKAP2L, SPC24, UBE2C, RCC1, MAD2L1, CENPA, CDCA5, MCM4, XRCC2, RAD51, RRM2, GINS1, CNIH2, KIFC1, SKA3, HILPDA, CBX3, MKI67, CDC7, NCAPG, EZH2, CCNF, CCNB2, RACGAP1, CDT1, KIF11, BMP6, CDC6, SHCBP1, ISX

Column: 12672_2024_1006_MOESM2_ESM.xlsx-Supplementary_Table_6-Prognosis-related_genes_in_the_green_module
Genes (133): CDK1, BUB1, WDHD1, ORC1, RIPPLY3, CBX3, RMI2, PBK, MKI67, NMU, RRM2, NCAPG2, CCNA2, SPAG5, HMMR, MT1A, FEN1, UBE2T, TRIP13, CCNF, CENPU, APOBEC3B, PTTG1, PRR11, UHRF1, CENPE, CCNB1, KPNA2, CEP55, SHCBP1, CDCA3, AURKA, CENPH, CSPG5, BMP6, TOP2A, BUB1B, MYBL2, PLK1, LMNB1, SPC25, RACGAP1, EFNA2, WDR76, CHAF1B, ARHGAP11A, DDX39A, DEPDC1, KIF2C, CENPW, DNMT3B, KIF4A, DSCC1, DEPDC1B, TFAP4, ASPM, CCNB2, DTL, RUVBL1, CDC45, HMGB2, KIF18B, CENPA, CDCA5, TPX2, GINS2, EZH2, UBE2C, TROAP, PLK4, NUF2, DLGAP5, KIF23, TYMS, KIF15, KIFC1, FOXM1, CDKN3, ASF1B, CDC25C, CKS2, EXO1, BBC3, GINS1, RAD51AP1, TACC3, KIF20A, CDC6, IQGAP3, CDKN2C, HJURP, CENPF, E2F2, CDKN2D, GPRIN1, TTK, XRCC2, ANLN, ZNF367, PKMYT1, HYLS1, RFC4, PSRC1, TCF19, TK1, CDC7, STMN1, SKA1, CBX2, ZWINT, CKAP2L, SKA3, NEK2, NCAPG, CDT1, E2F1, MAD2L1, KIF11, CDCA8, MELK, BIRC5, NDC80, NCAPH, CDC20, FAM111B, MCM4, ORC6, POC1A, AURKB, HMGB3, CENPM, CNIH2, RAD51

Column: 12672_2024_1006_MOESM2_ESM.xlsx-Supplementary_Table_7-Gene_symbols_and_coefficients_in_the_zinc_homeostasis-related_risk_score
Genes (21): CSPG5, TYMS, TROAP, ORC1, DNMT3B, DDX39A, CDKN2D, CDCA5, BMP6, KIF2C, EFNA2, TACC3, MT1A, CDC20, GPRIN1, PSRC1, PLK1, CNIH2, SPAG5, CDC45, POC1A

Column: 12672_2024_1006_MOESM2_ESM.xlsx-Supplementary_Table_8-Unnamed_4
Genes (269): TP63, JAG1, PLXNB3, ATG9B, MT1G, SH3RF2, NLRC4, IDH1, LCN2, COL7A1, TRMT1L, HABP2, POSTN, ATG16L1, CCNG1, LENG9, DES, FANCD2, SFTPA2, BKGD, HAPLN3, SRD5A2, BCL2, CCL24, TXNL1, GPX4, MBNL3, PF4, PLCG1, CPNE1, MTOR, ZFHX3, COL3A1, ULK1, ARIH2, TPP1, PIK3R3, YTHDF1, PPP1R12A, FGD2, TBKBP1, ZNF185, KLHL1, B2M, TP53, ECPAS, COMMD10, CAPN12, G6PD, AOX1, LTBP3, IFNA1, GOLGA7B, RELT, SFRP4, IL2RG, PTGIS, TREM2, VTN, ULK2, RPE65, TIAM1, RELA, TFF3, SLC9A3, FEV, RORC, FKBP5, MS4A7, RGS5, CXCL6, SOCS2, FGD1, RNF185, AIFM2, HDAC6, GOLM1, TM4SF18, KLK14, NOD2, NSUN7, CELSR3, RBP7, CA2, PRKN, TDRD1, INSL5, TNFRSF11B, TUBB3, APP, CSDC2, FGFR1, MAPK3, HECW2, HSF4, NRG2, BIRC5, NLRP1, HELZ2, MMP11, EBF1, LZTR1, FAM163B, NUP85, CLDN1, CHMP7, ESRP2, PYGL, IL6ST, PLCB1, EGR1, CHMP4C, PCDH18, NOX4, NKX2-3, VASH1, S100A4, VAV2, KCNJ2, JAG2, CHRNA2, RAB24, FOXO1, SAP30, VAV1, LEAP2, CAPN10, CDC20, NFS1, ATG2A, PPARGC1A, RBFOX3, RXRA, CYP27A1, DPEP1, DRD4, ALB, PNMA5, SPZ1, PIWIL4, RHEB, SLC2A4, MDH1, EPYC, AKR1C1, SGPP2, AGTR1, CCL26, RNASE1, PEG10, MIOX, IL3RA, SLC7A4, UBE2T, GSDMB, MAPK1, IL7R, MTA1, ALOX15, ARHGEF38, LRRC31, NOX1, OLR1, P4HB, GRIPAP1, ENG, HNRNPA2B1, PRR7, OSBPL10, NETO2, PTK6, AFF3, SMAD9, PLXND1, HMOX1, CELF2, NRP1, TSC1, ZNF831, SH3BP2, SLPI, BAK1, TEX19, TLR3, MAP2K7, HSPB8, DNAJB1, ZNF467, PTEN, SAPCD2, CD38, HSP90AB1, TRMT112, CLSTN3, RRM2, LY6G6C, WBP4, TNFRSF10D, LPL, ALOX12, YBX2, RBMX, CASP8, MRPL39, MT1F, VEGFA, CCK, PPFIA2, PRR14, IRAG2, BNIP3L, TNFSF10, MAP4K1, E2F1, GNB4, PRG2, AKR1C2, MGAT4B, PSMD2, CYCS, TROAP, CX3CL1, TTYH3, MYT1, SCNN1A, MEX3A, KBTBD6, CENPA, GGCT, LRRC4, SLC1A5, BAX, BTG2, CBS, PRSS21, SERPINA5, EDN3, COL22A1, ATG4D, ARHGAP4, LY6G6D, TYMS, FTH1, CHMP6, FBXL22, SCRT1, RGS19, PLA2G2A, GTF2B, B4GALNT4, AMH, GRK6, COL1A1, CST2, CXCL14, UBXN10, ADGRF5, EID3, FSTL1, NT5E, NXF1, LRPAP1, NCF1, PTGS2, SULF1, CCL20, SLC5A6, S100A2, FBXO6
